Paper: PMC13656639
Source: Rummagene, which extracts columns of genes from supplementary tables. Genes are given as human symbols even where the study used another organism, and not in the table's order.

Column: 12903_2026_9284_MOESM1_ESM.xlsx-Supplementary_Table_S2-Unnamed_2; 12903_2026_9284_MOESM1_ESM.xlsx-Supplementary_Table_S2-Unnamed_7
Genes (126): ABCD3 RECQL RPS3 PSMD13 THRAP3 LMNB2 SCEL ATP6V0A1 PURB STIP1 SGSH SQOR EIF4G2 PLTP UBE2L5 DDX5 OGDH FBLL1 MRTO4 BCAP31 CMPK1 ETF1 TPD52 ATP6V1D GNAI2 RO60 ATIC GSR VPS26A NDRG1 CRNN ZYX VPS35 RNASE7 PYGB CD14 SRP14 GPSM2 LMNB1 EIF3CL HRNR FABP5 ELAVL1 APEX1 H2BK1 IFI16 TRIM16 RPL3 BZW2 HP MAP4 SEPTIN9 NDUFS2 TPM3 PSMD5 MAT2B TOP1 ATP5PD XRCC6 ANXA1 DDX18 ADH5 SMC1A COPB1 PFKP GTF2I MARCKS VSIG10L DDX39A FUBP1 PHGDH TRAM1 CAPZA1 DCD RTN4 AZU1 KHSRP EIF5A HSP90AB1 GNAI3 ME1 ACOT7 MYH7B TTLL12 DRAP1 RPLP1 RBMXL2 MYL6B CORO1A VAMP2 H4C1 GLRX ERO1B UQCRC2 SERPINB8 DDX17 ITIH1 PDHB YWHAH LACRT MACF1 PGRMC2 NIBAN1 EGFR PCBP2 TPSB2 PFKL JUP ST13 MYO1B PITHD1 ADH1B SRRT FLOT1 DEFA1 SSB SORBS2 SEC31A S100A7 RSL1D1 PRMT5 LDHB SET HACD3 KRT13 RAB6A

Column: 12903_2026_9284_MOESM1_ESM.xlsx-Supplementary_Table_S2-Unnamed_8
Genes (120): MAP4 DCD MRTO4 IFI16 PITHD1 RPL3 AZU1 HP THRAP3 GNAI2 SERPINB8 RNASE7 STIP1 LDHB TRAM1 DDX5 XRCC6 GNAI3 PLTP ANXA1 PGRMC2 RPLP1 SMC1A ABCD3 DDX17 VSIG10L COPB1 PDHB HSP90AB1 BCAP31 NIBAN1 ELAVL1 DRAP1 ATP5PD ST13 EIF3CL NDRG1 SGSH OGDH RSL1D1 VPS35 GPSM2 ACOT7 MYL6B ADH5 SCEL PHGDH MACF1 ERO1B LMNB2 ATP6V0A1 SRP14 ATIC APEX1 ITIH1 ETF1 RBMXL2 PSMD13 KHSRP SEPTIN9 SET YWHAH PURB RTN4 LMNB1 GLRX PCBP2 UQCRC2 SORBS2 SEC31A FUBP1 RPS3 GSR ATP6V1D CORO1A CMPK1 CRNN PYGB PRMT5 TRIM16 CAPZA1 JUP MYO1B SQOR HRNR TPD52 SSB TTLL12 RECQL DDX18 MARCKS NDUFS2 CD14 TOP1 RAB6A GTF2I EIF5A VAMP2 BZW2 HACD3 VPS26A PSMD5 ME1 SRRT PFKP ZYX FLOT1 EIF4G2 DDX39A PFKL MAT2B RO60 FABP5 KRT13 S100A7 ADH1B TPM3 LACRT MYH7B EGFR

Column: 12903_2026_9284_MOESM1_ESM.xlsx-Supplementary_Table_S5-Unnamed_1
Genes (59): GTF2I KHSRP PDHB BCAP31 CRNN FBLL1 AZU1 ACTN1 ACOT7 MYL6B SRRT PFKP STIP1 VPS35 H2BK1 UQCRC2 FABP5 APEX1 THRAP3 ADH1B H4C1 GPSM2 TPD52 SERPINB8 ATIC RBMXL2 BZW2 CAPZA1 SEPTIN9 RPS3 HMOX2 RECQL PLTP PURB DRAP1 EIF3CL ANXA1 MYO1B NIBAN1 DDX39A LDHB MYH7B RSL1D1 PSMD5 ELAVL1 DEFA1 FUBP1 MRTO4 MAT2B SORBS2 UBE2L5 HSP90AB1 SMC1A MACF1 PCBP2 LMNB2 TOP1 PITHD1 LMNB1

Column: 12903_2026_9284_MOESM1_ESM.xlsx-Supplementary_Table_S7-Unnamed_3
Genes (23): SORBS2 MYL6B BZW2 RPS3 CRNN ADH1B FUBP1 GPSM2 PLTP SEPTIN9 GTF2I HSP90AB1 ATIC TOP1 ELAVL1 NIBAN1 SMC1A ANXA1 ACOT7 HMOX2 MYH7B KHSRP PCBP2

Column: 12903_2026_9284_MOESM1_ESM.xlsx-Supplementary_Table_S8-Unnamed_4
Genes (13): GTF2I KHSRP SORBS2 FUBP1 MYL6B GPSM2 PLTP NIBAN1 MYH7B BZW2 ANXA1 CRNN ADH1B

Column: 12903_2026_9284_MOESM1_ESM.xlsx-Supplementary_Table_S9-Unnamed_1; 12903_2026_9284_MOESM1_ESM.xlsx-Supplementary_Table_S9-Unnamed_7
Genes (96): DDX39A ACTN1 PKM CD14 LMNB1 RGN ANK3 HMOX2 STAT1 ACOT7 SRRT CES1 EIF4G1 NQO2 RAB6A H2BK1 RPL32 OXSR1 VAT1 EIF4A3 TPD52 XRCC6 RPLP1 VSIG10L MYL6B HMGCL SERPINF2 RECQL ATIC MBP STARD10 MYO1B LYPLA1 ELN APEX1 RBMXL2 TCP1 CAPZA1 PGRMC2 PSMD5 HRNR LMNB2 TLN1 MAP4 VAMP2 MSN DDX17 SHMT1 EGFR DDX1 COPB1 HSP90AB1 ESD DDOST GPSM2 ILF3 MYL12B CES2 MYH7B CTBP2 DNMT1 SEPTIN9 NDRG2 KPNB1 FKBP1A GSTA4 CORO1A FABP5 ABCD3 YWHAH CPNE1 KRT17 CCDC33 TOP1 PFKL GSTA5 BCAP31 SQOR FLOT1 HIBCH SSB DRAP1 MDH1 LRPPRC NOP56 CYB5A AHCYL1 RPN1 ACTBL2 ADH5 RPS29 DEFA1 PFKP ABHD14B CHD3 LY6D

Column: 12903_2026_9284_MOESM1_ESM.xlsx-Supplementary_Table_S9-Unnamed_8
Genes (93): EIF4A3 AHCYL1 CPNE1 DDX39A MYH7B KPNB1 HMOX2 CAPZA1 RGN NOP56 MBP CCDC33 TOP1 SHMT1 EGFR RPN1 FABP5 SSB VAMP2 CD14 RPS29 MYO1B RPL32 PFKP RPLP1 STARD10 SERPINF2 CES1 TCP1 ACTBL2 DDX17 SEPTIN9 LY6D DDOST VSIG10L DRAP1 NQO2 MDH1 PSMD5 CHD3 ESD GPSM2 BCAP31 PGRMC2 HSP90AB1 KRT17 VAT1 HRNR ILF3 ACTN1 NDRG2 DNMT1 ABCD3 RAB6A APEX1 SQOR GSTA4 STAT1 ANK3 ATIC PKM TPD52 MYL6B XRCC6 SRRT ADH5 YWHAH PFKL RBMXL2 LMNB1 DDX1 MAP4 EIF4G1 LYPLA1 CES2 LRPPRC CYB5A COPB1 TLN1 CORO1A FLOT1 HIBCH FKBP1A ELN OXSR1 RECQL MSN GSTA5 LMNB2 HMGCL ABHD14B CTBP2 ACOT7
